Paper: PMC6511183
Source: Rummagene, which extracts columns of genes from supplementary tables. Genes are given as human symbols even where the study used another organism, and not in the table's order.

Column: 13000_2019_Article_819.nxml--Antibody
Caption: Alcian blue, and mucicarmine staining were all negative for the clear cell component (Fig. **1**)  Antibody informationCK7CK20CDX2CEACD10MUC2MUC5ACMUC6AFPGlypican3ARPerilipinAdipophilinKi67COX2APC
Genes (10): AFP, APC, AR, CDX2, KRT7, MME, MT-CO2, MUC2, MUC5AC, MUC6
